Paper: PMC5682087
Source: Rummagene, which extracts columns of genes from supplementary tables. Genes are given as human symbols even where the study used another organism, and not in the table's order.

Column: SCI2017-3028647.nxml--Gene_target
Caption: were calculated according to the standard curves. The sequences of primers are listed in **Table 1**  Primer sequences used in quantitative real-time reverse transcription polymerase chain reactionALPRUNX2OCNGAPDHLPLPPARγU6
Genes (5): BGLAP GAPDH LPL PPARA RUNX2
